Gene lists read by software from the paper's tables and supplementary files (Rummagene). Names were converted to human gene symbols, whatever the organism studied; row order is not kept.

Genes (434): AASDHPPT, ABHD17B, ACO2, ADAM12, ADAM9, ADAMTS5, ADAMTSL1, ADGRF4, ADGRL2, AGTPBP1, AK5, AKAP11, AKAP13, AKIRIN2, AMBRA1, ANKRD12, ANKRD33B, ANKRD44, ANKRD6, AP4E1, AP4S1, APPL1, AQP4, ARAP2, ARHGAP21, ARID4B, ARL6IP6, ARL8A, ARMC8, ART3, ARX, ASAP2, ASB5, ASB7, ATF2, ATL2, ATP10B, ATP2B1, ATRX, ATXN7, AZIN1, B3GALNT2, B3GAT1, BCAR3, BCL11B, BCLAF1, BEND3, BICD1, BRWD3, BZW1, CACNA2D1, CADPS, CAMK1D, CAMSAP2, CAMTA1, CARF, CASKIN2, CBX3, CCDC121, CCDC71L, CCPG1, CCSER1, CD24, CDK17, CDYL, CEMIP2, CEP20, CHD9, CHFR, CHIC1, CHMP4B, CKAP4, CLASP2, CLCN3, CMIP, CNN3, CNOT11, CNPY3, CNR1, CNST, CNTN4, COLGALT2, CPLX4, CPN2, CPNE8, CREBRF, CREBZF, CRISPLD1, CUX1, CXXC4, CYBRD1, DAB2IP, DAG1, DCLK2, DCX, DDX5, DEFB1, DENND1B, DENND3, DEPTOR, DLC1, DLX5, DNAJB6, DPYSL5, DSC2, EBF3, EDEM1, EEA1, EGFR, EHMT1, EIF4E, EIF4G2, ELAVL2, ELOVL5, ELOVL7, EML4, ENOPH1, EPC2, EPM2AIP1, EPS8, ERGIC2, ETFDH, ETNK1, ETV1, F2R, F8A1, FAIM, FAM168B, FBXO11, FBXO33, FBXW11, FCHO2, FERMT2, FGF9, FGR, FLG2, FMR1, FNDC3B, FOXJ3, FOXP2, FRMD4A, FRYL, FUT1, G2E3, GABPB1, GABRA1, GALNT18, GCC2, GDAP2, GFM1, GFPT1, GGCT, GLRA2, GNAI3, GNAO1, GNB1, GNB4, GORASP2, GPCPD1, GPD1L, GPR21, GPR85, GREB1, GRID1, GRIP1, GSPT1, HGF, HIF1A, HIPK3, HMGB1, HMGB2, HMGB3, HNF4G, HNRNPA3, HNRNPUL2, HOXA4, HSD17B4, HTR5A, IDH3A, IFT57, INO80D, INPP4A, INPP5B, IPMK, IQGAP1, IRX2, JAM3, JPH1, KAT6B, KCNAB1, KCNC2, KCNG3, KHDRBS1, KIF1B, KLF15, KLHL13, KLHL7, KMT2D, KMT2E, KPNA2, KPNA6, KRTAP6-1, LATS1, LCLAT1, LCORL, LGR5, LIN54, LMBRD2, LMX1A, LRP6, LRRC57, LRRC58, LRRTM1, LRRTM2, LSM14A, LTBP1, MAEA, MAGI3, MAN1A2, MAP4K5, MAP7D1, MAP7D2, MAPK8, MARVELD3, MASTL, MBD4, MBNL2, MBNL3, MBOAT2, MDFIC, MDGA2, MDM2, MESP2, METAP1, MEX3B, MINDY2, MMS22L, MNT, MORC3, MRO, MRPS23, MTRR, MYO19, MYO5A, NAA15, NAA50, NACC2, NADK2, NAE1, NCEH1, NCOR1, NEK6, NEURL3, NGLY1, NHLH2, NHLRC2, NOP9, NOVA1, NOX1, NPAT, NR2C1, NREP, NRP1, NT5C2, NT5E, NXT2, OGA, PAK2, PAM, PAXBP1, PBRM1, PCF11, PCSK1, PDCD10, PDCD1LG2, PDE7A, PDHA1, PDK1, PEX5, PGAP1, PGGT1B, PHACTR2, PHF13, PHF6, PIGA, PIK3C2A, PISD, PITPNC1, PITPNM3, PKD2, PLA2G10, PLEKHM3, PLN, POC5, POU2F1, PPIP5K2, PPM1B, PPM1E, PPP3R1, PPP4R3B, PPTC7, PRDM12, PRICKLE1, PRKACB, PRRG1, PSD3, PTAR1, PTPN20, PTPRJ, PTPRZ1, RAB3B, RAB8B, RABEP1, RABGAP1L, RASGRP1, RASL11B, RBM15B, RBM27, RBMS3, RELN, REV1, REV3L, RIC3, RICTOR, RIT1, RLF, RNF169, RNF2, RNGTT, ROBO2, ROCK1, ROCK2, RORA, RPS6KA6, RREB1, RSF1, RTN4, RTN4RL1, RUFY3, SATB1, SCHIP1, SEC24D, SEMA6D, SERPINB2, SESTD1, SFPQ, SGIP1, SGPL1, SHISA3, SHOC2, SHPRH, SHROOM3, SKIL, SLAIN1, SLC2A13, SLC35A2, SLC38A2, SLC39A14, SLC39A9, SLITRK4, SMC3, SMCHD1, SNN, SORT1, SPIRE1, SRGAP3, SRP19, SRPK2, SRSF1, SS18, SSBP2, STAB2, STEAP2, STIM2, STK17B, STK3, STRN3, SYNPR, TADA2A, TANC2, TAOK1, TBL1XR1, TBX3, TENM3, TENT5D, TET3, TEX12, TFCP2L1, THAP1, THSD7B, TIFA, TLR2, TMEM117, TMEM38B, TMOD1, TMPO, TPMT, TRAPPC8, TRMT2B, TSHZ3, TTC3, TTLL7, TWSG1, TXNDC12, TYW3, UBE2D3, UBE2E1, UBE2H, UBR5, UCHL5, UNC119, UNC5C, USP2, USP27X, USP45, USP53, UTRN, VASH2, VSIG1, VSX2, WDR26, WDR72, WDSUB1, WTAP, XKRX, YOD1, YPEL2, YTHDC1, YTHDF3, ZFAND5, ZMYM2, ZNF148, ZNF292, ZNHIT3
Column: Table1.xlsx-summary-MiRDB

Genes (695): AASDHPPT, ABCA1, ABHD17B, ABHD2, ABITRAM, ACO2, ACSL6, ACVR1C, ACVR2A, ADAM9, ADAMTS6, ADAMTSL1, ADGRF4, ADGRL2, ADPGK, AFAP1, AGO3, AGPS, AIDA, AK5, AKAP11, AKAP13, AKAP8, AKIRIN2, ALDH1L2, ALG13, AMBRA1, ANKRD28, ANKRD33B, ANKRD44, ANXA10, AP1G1, APC, APP, APPBP2, APTX, ARG2, ARHGEF12, ARHGEF3, ARID1A, ARID2, ARID5B, ARL8A, ARRDC3, ART3, ARX, ASAP2, ASH1L, ASXL1, ATL2, ATP10B, ATP1B1, ATP2B1, ATRX, ATXN1, ATXN1L, AZIN1, B3GAT1, BACE1, BACE2, BCAR3, BCL11B, BCLAF1, BICD1, BMPR1B, BPNT2, BPTF, BRPF1, BTBD3, BTG2, BZW1, CACHD1, CADM2, CADPS, CALCR, CALM1, CAMK1D, CAMSAP2, CAMTA1, CARTPT, CASKIN2, CBFB, CBX3, CCDC121, CCDC178, CCDC71L, CCND3, CCNG2, CCNY, CCP110, CCR2, CCSER1, CD180, CD24, CD28, CD2AP, CD81, CDC14A, CDC73, CDK16, CDK8, CDYL, CELF2, CELF4, CEP120, CEP55, CFI, CHD7, CHEK1, CHIC1, CHIC2, CHMP4B, CHN1, CHN2, CKAP4, CLASP2, CLEC9A, CMIP, CMTM4, CNIH4, CNN3, CNOT11, CNST, COL10A1, COL12A1, COL17A1, COPG2, CPD, CPEB2, CREBRF, CREBZF, CS, CSMD1, CSRNP3, CSTB, CUX1, CXCL12, CXXC4, CYBRD1, CYP46A1, DAB2IP, DAGLA, DCAF7, DCBLD2, DDX3X, DEFB1, DENND1A, DENND1B, DENND2B, DLX5, DMD, DMRTA2, DNAJA1, DNAJB14, DNAJC5, DNER, DNM3, DOCK4, DPYSL5, DR1, DSC2, DSG2, DST, DTNA, DYNC1LI1, EBF1, EBF3, EDEM1, EEA1, EFNA5, EHMT1, EIF4E, EIF4G2, EIF5B, ELAVL2, ELAVL3, EMP2, EPC2, EPN2, ERBB4, ERBIN, ERV3-1, ETNK1, ETV1, EVI5, EYA4, F2R, FAIM, FAM168B, FAM174B, FAM185A, FAM76B, FAT1, FBN2, FBXL20, FBXO11, FBXO32, FBXO33, FBXO45, FBXW11, FBXW7, FERMT2, FGF6, FGF9, FIGN, FLG, FMN2, FMR1, FN3K, FNDC3B, FOSL2, FOXC1, FOXP1, FOXP2, FREM1, FRMD4A, FRYL, FUT1, FUT9, FZD2, GABPB1, GABRA1, GALNT18, GFM1, GJA1, GLS, GNAI3, GNB1, GNG5, GOLM2, GPCPD1, GPHN, GPKOW, GPR85, GRAMD1B, GREB1L, GRID1, GRIP1, GSE1, GSK3B, GTF2A1, HDAC9, HDX, HECW2, HIF1A, HIPK3, HIVEP3, HMGB2, HMGB3, HNF4G, HNRNPA2B1, HNRNPA3, HNRNPAB, HNRNPDL, HNRNPUL2, HOXA4, HOXA9, HOXB13, HOXC6, HS6ST2, HSPA13, HTR5A, HTRA3, HYCC2, IDH3A, IHO1, IKZF2, IKZF4, IL18R1, ING3, INO80D, INPP5B, INPP5F, INSM1, INTU, IPMK, IPO8, IRAK4, IRF2BP2, IRX2, ITSN1, IWS1, JADE1, JAM3, JPH1, KANSL2, KAT6A, KBTBD2, KBTBD4, KCNC2, KCND2, KCNG3, KCNH7, KCTD4, KCTD9, KDM7A, KHDRBS1, KHDRBS3, KIAA1217, KIF1B, KIF2A, KLF6, KLHDC1, KLHL28, KLHL7, KMT2D, KMT2E, KPNA2, KPNA3, LATS1, LGR4, LHX1, LHX4, LIFR, LMBRD2, LMX1A, LNX1, LPCAT1, LRIG2, LRP6, LRRC58, LSM11, LSM14A, LTBP1, LUC7L3, MAEA, MAGI1, MAGI2, MAP2, MAP2K4, MAP3K1, MAP3K2, MAP3K4, MAP3K9, MAP7D1, MAP7D2, MAPK6, MAPK8, MAPKBP1, MASTL, MBNL1, MBNL2, MBNL3, MECP2, MED13, MEF2A, MEGF9, METAP1, MEX3B, MGRN1, MIB1, MINDY2, MINDY3, MITF, MKI67, MKRN2, MNT, MOB4, MORC3, MOSMO, MPRIP, MRPL1, MRTFB, MSH3, MSX1, MTMR1, MTMR12, MTMR2, MTSS1, MTUS1, MYCN, MYO10, MYO1B, MYO9A, N4BP2L2, NAA15, NACC2, NADK2, NBEAL1, NCAM2, NCKAP1, NCOR1, NDUFV2, NFIB, NHLH2, NHS, NHSL2, NIPAL1, NLK, NOVA1, NOVA2, NPAT, NPY1R, NR2C1, NR3C1, NR5A2, NR6A1, NREP, NRIP1, NRP1, NSD1, NSD3, NT5C2, NT5E, NUCKS1, NUDT11, NUDT12, NUFIP2, NXPH1, NXT2, NYAP2, OCRL, ODAD1, OGA, OTUD4, OXR1, PAFAH1B1, PAK2, PAK4, PAK5, PANK1, PANX3, PAPPA2, PARP6, PAXBP1, PCDH10, PCDH11X, PCDH18, PCF11, PCLO, PCM1, PDCD10, PDCL, PDE4D, PDE7A, PDGFC, PDK1, PEG10, PEG3, PEX10, PEX5, PGAP1, PGM2L1, PHF12, PHF13, PHF3, PHF6, PI15, PIK3C3, PISD, PLAGL1, PLCXD2, PLEKHG1, PLEKHM3, PLPP3, PLPP6, PLXNC1, PMP22, PNKD, POU4F2, POU6F2, PPIG, PPM1B, PPP2CA, PPP2R2A, PPP2R5E, PPP3R1, PPP4R2, PPP4R3B, PPTC7, PRDM12, PRICKLE1, PRKAA1, PRKAB2, PSD3, PTCHD4, PTGER3, PTPN20, PTPRJ, PTPRT, PTPRU, PURA, PURG, QKI, RAB18, RAB38, RAB39B, RAB8B, RALA, RALGPS1, RAP2C, RARB, RASA1, RASGRP1, RASL11B, RBL2, RBM15, RBM25, RBM27, RBM47, RBMS1, RC3H2, RDH10, REEP3, RELN, REV3L, RFX3, RFX7, RHOBTB3, RHOQ, RICTOR, RNF111, RNF169, ROBO2, ROCK2, RORA, RPS6KA3, RREB1, RSF1, RTN4, RUFY3, RUNX1T1, RUNX2, SALL1, SAMD3, SAP30L, SATB1, SCAMP1, SCHIP1, SCN1A, SCN8A, SEC24A, SEL1L, SEMA3D, SEMA3E, SERTAD2, SETBP1, SFPQ, SHISA3, SHISA6, SHOC2, SHPRH, SIK2, SINHCAF, SIX4, SLAIN1, SLC19A2, SLC1A1, SLC23A2, SLC2A13, SLC35A2, SLC38A2, SLC39A10, SLC44A1, SLC4A10, SLC4A5, SLC5A3, SLC5A7, SLCO5A1, SLITRK4, SMARCA4, SMC3, SMCHD1, SNN, SNX13, SOD1, SON, SORT1, SOX5, SOX9, SP3, SPAG1, SPAG9, SRGAP3, SRPK2, SRSF10, SS18, SSBP2, ST18, STAG2, STAM2, STARD13, STIM2, STMN1, STRN3, TAB3, TAF4, TAMALIN, TANC2, TAOK1, TBC1D23, TBL1XR1, TBX18, TBX22, TCF4, TCF7L2, TCTN3, TEAD1, TENM3, TENT5D, TET1, TET2, TET3, TEX9, TFCP2L1, THSD7B, TIFA, TM9SF3, TMEM263, TMEM33, TMEM38B, TMPO, TNPO1, TNRC6B, TOP1, TOX, TOX3, TRAF7, TRAPPC12, TRAPPC8, TRDMT1, TSHZ3, TSPAN12, TSPAN2, TSR2, TTLL4, TTLL7, TTN, TUT4, TXLNB, TXNDC12, UBE2A, UBE2D1, UBE2D3, UBE2G1, UBE2H, UBN2, UBR5, UGCG, UNC119, UNC5C, USP32, USP33, USP42, USP53, USPL1, UTRN, VANGL2, VAV2, VCAM1, VCAN, VCPIP1, VEZT, VKORC1L1, VLDLR, VSIG1, VWC2L, WAC, WDR6, WDR72, XKRX, XPO4, XPO7, YLPM1, YPEL2, YTHDF3, ZBED6, ZBTB10, ZBTB16, ZBTB18, ZBTB20, ZBTB34, ZBTB41, ZC3H12C, ZCCHC2, ZDHHC21, ZEB1, ZEB2, ZFHX3, ZFHX4, ZFP36L2, ZFX, ZIC2, ZIK1, ZKSCAN2, ZKSCAN8, ZMYM2, ZNF148, ZNF292, ZNF512B, ZNF638, ZNRF3, ZPBP, ZRANB2, ZSWIM6
Column: Table1.xlsx-summary-Diana_MicroT

Genes (590): A3GALT2, ABHD3, ACE2, ACO2, ACSBG2, ACSL6, ACTA2, ACTR3B, ADAM12, ADAM2, ADAM22, ADARB2, ADCK1, ADGRF4, ADGRG6, ADH5, ADORA2A, ADPRHL1, AFG2B, AFP, AGTPBP1, AHDC1, AHR, AKAP1, ALDH9A1, ALDOB, ALYREF, AMIGO3, ANAPC5, ANKMY1, ANKRD16, AOC3, AOX1, AP2S1, AP3B1, AP3D1, APOBEC2, ARG2, ARHGEF15, ARID1A, ARRB2, ART1, ASB3, ASB9, ATAD2, ATF6B, ATG4D, ATP1B2, ATP5MC2, ATP6V0B, ATP6V1C1, ATP6V1F, ATP6V1G2, ATP8B4, AURKA, BAIAP2L2, BCAP31, BCL2L10, BCORL1, BDKRB1, BRCA2, BRIX1, BST2, BTBD1, C1QTNF12, C1R, CAD, CARS2, CASQ1, CASZ1, CATSPER2, CCDC122, CCDC15, CCDC39, CCN1, CCND3, CCNE1, CCNI, CCT5, CD163, CD34, CD40LG, CD47, CD81, CDCP1, CDK5RAP1, CDK5RAP3, CDKN1B, CEL, CETN1, CETN2, CFAP20, CFAP36, CHCHD2, CHD1L, CHM, CHN1, CHRAC1, CHST3, CILP2, CLASP2, CLDN22, CLRN3, CLTA, CNBP, CNTNAP4, COL17A1, COL20A1, COL23A1, COL6A1, COPE, COPS6, COPS9, COX18, COX5B, COX7A2, COX8C, CPNE8, CPNE9, CRISPLD1, CSPG5, CST3, CTBS, CTSD, CTSH, CTTN, CUL1, CWF19L2, CXCL10, CYS1, DBF4, DBX2, DCBLD1, DCSTAMP, DCTD, DCTN2, DCTN6, DDIT4, DDX27, DDX47, DEFB1, DEPDC1B, DGKD, DHRS13, DHX29, DHX40, DLG1, DLX5, DMBT1, DMRT1, DNAJB8, DNAJB9, DNM1, DOP1B, DPH1, DPPA4, DUSP12, DUSP5, DUSP8, DYNC1I1, DYNC1LI1, EARS2, ECHDC2, EIF2S2, EIF3A, EIF4ENIF1, EIF5, ELK4, ELOF1, EME1, EMILIN3, ENTPD8, EPS8L3, ERC1, ETFB, ETFDH, EVI5, EXOSC8, EYA1, FAS, FBXO5, FBXW7, FCGR1A, FDX1, FGF17, FGFBP3, FHOD3, FKTN, FLT1, FMO1, FNDC7, FOXO4, FRYL, FTCD, FXYD2, GABRB1, GABRR2, GADD45A, GADD45B, GALNT14, GALNT18, GALR1, GCM1, GCSAM, GFM1, GHRH, GLIPR1, GNAI3, GOT1, GP5, GPR143, GPSM3, GRID2, GRM5, GSG1, GTF2H2, GTF3C3, H2AJ, HACE1, HAL, HAPLN3, HCFC2, HELQ, HEXD, HFE, HFM1, HIGD2A, HINT3, HIPK4, HMGN1, HMGN2, HNRNPA1, HNRNPDL, HOXA4, HOXD3, HTR2A, IAPP, ICAM2, IGF1, IHO1, IKZF2, IL18BP, IL33R, INO80B, INPP5B, INPP5J, INSR, INTU, IP6K2, IPO4, ITGB1, JAG2, KCNA4, KCNK4, KCNMB4, KCTD6, KIF15, KIF21B, KIF2A, KIF2B, KIF5B, KIRREL1, KLB, KLF10, KLHDC1, KLHL1, KLHL20, KLK12, KLK7, KRT34, KRT8, KRT82, KRTAP5-4, KTI12, LAMA5, LANCL2, LDB3, LNPEP, LPAR3, LPAR6, LRRC58, LRRTM2, LTB4R2, LUC7L2, MAD2L2, MAN2B2, MAPKAPK5, MAS1, MC1R, MCCC2, MCM3, MCOLN1, MED15, MED24, MEP1A, MESP2, MFSD2A, MGAT5, MON2, MOV10L1, MPST, MRAP, MRPL16, MRPL46, MRPS30, MRPS31, MRPS35, MSH2, MT3, MTUS1, MVP, MXRA8, MYBPC3, MYL1, MYO5B, MYO9B, MYOC, MYOF, MYOT, MYOZ1, NAE1, NCAPG, NCK1, NDFIP1, NDUFS4, NDUFV2, NECTIN3, NEIL1, NEIL3, NEK1, NELFA, NFATC3, NIF3L1, NLGN1, NME5, NMNAT1, NMS, NNAT, NPM2, NPR2, NR1H4, NR1I2, NR2C1, NRIP1, NT5M, NXPH3, OC90, OCIAD1, OGA, OPN3, ORAI3, ORC5, OSGEP, PACS2, PALB2, PANK4, PARD3, PBRM1, PCNT, PCNX1, PDGFC, PDLIM4, PDPN, PDZD11, PECAM1, PEF1, PGAP6, PGGT1B, PGLS, PHC2, PHGDH, PHTF2, PI15, PI4K2B, PIGB, PIK3IP1, PIP5KL1, PISD, PLA1A, PLCG2, PLEK2, PLK2, PLPBP, PNPLA2, POLG, POLQ, POLR2K, POR, POU3F4, POU6F1, PPIB, PPP1R14A, PPP2R1A, PRIM2, PRKCE, PRKD1, PRKRIP1, PRPSAP2, PRR13, PRR14, PRX, PSMA1, PSMB7, PSMD1, PSMD10, PSMD14, PSMD8, PSTK, PTCD3, PTF1A, PTPRH, PTPRR, RARRES1, RARRES2, RASA4, RASAL1, RASSF7, RBM11, RBMS1, RBMS3, RBP4, RCAN3, RCN1, RCOR2, RDH14, REV1, RGS18, RHOB, RHOV, RMND5B, RNASEH2C, RNF11, RNF144A, RORB, RPS25, RPS28, RRAD, RTKN2, RXRG, SBNO2, SCAF8, SCP2, SCUBE1, SEMA3B, SERPING1, SERTAD2, SF3B2, SFRP4, SFT2D3, SGCD, SHC2, SHC3, SHISA2, SHOC2, SHQ1, SHROOM1, SLC1A6, SLC22A7, SLC25A14, SLC25A29, SLC2A6, SLC30A3, SLC30A8, SLC38A6, SLC39A6, SLC4A10, SLC4A7, SLC66A1, SLC66A3, SLC7A13, SMN1, SMPDL3A, SNAI1, SNAPIN, SOHLH2, SORBS2, SPATA17, SPCS1, SPN, SPRY2, SPRYD3, SRD5A3, SRP14, SRP19, SRSF11, SSBP2, ST3GAL6, STAB2, STAMBPL1, STAT6, STK25, STN1, STRN3, STX11, STX16, STX7, SUSD2, SUSD3, TADA1, TANGO6, TAT, TAX1BP1, TBC1D2, TBC1D8, TBL1XR1, TBPL1, TBXT, TCF21, TDG, TENM2, TIMM44, TIMP4, TJP2, TLE1, TLE2, TMED9, TMEM100, TMEM115, TMEM126A, TMEM176B, TMPO, TNFRSF25, TNFRSF4, TNRC6A, TNXB, TOM1L2, TOP1, TOPBP1, TOX, TPBG, TPCN1, TPI1, TPST1, TRAPPC10, TRIM24, TRIM75, TRMT2A, TRPM3, TSHR, TSPAN7, TTC1, TTC9C, TTLL13, TXNDC12, UAP1, UBAP2, UBE2G1, UBE2V2, UBQLN3, UIMC1, ULK4, UNC13B, UPK2, USH1G, USP34, USP45, USP53, USP54, UXS1, VAV2, VDAC3, VEGFB, VEZT, VIPR2, VPS13D, VPS41, VRK3, WBP2, WDR27, WDR41, WDSUB1, WFDC8, WNK3, WNT1, WSB1, XDH, XIAP, YARS2, YIPF5, ZC3H3, ZCCHC12, ZCCHC9, ZDHHC22, ZFP1, ZHX3, ZNF250, ZNF280D, ZNHIT3, ZSWIM3, ZW10
Column: Table1.xlsx-summary-miRanda_microcosm

Genes (18): ACO2, ADGRF4, CLASP2, DLX5, FRYL, GFM1, GNAI3, HOXA4, INPP5B, LRRC58, NR2C1, OGA, SHOC2, SSBP2, STRN3, TBL1XR1, TXNDC12, USP53
Column: Table1.xlsx-summary-Overlap

Paper: PMC12641005
